Paper: PMC13628515
Gene lists read by software from the paper's tables and supplementary files (Rummagene). Names were converted to human gene symbols, whatever the organism studied; row order is not kept.

Column: Datasheet1.docx-2-RTK_target
Genes (5): IGF1R EGFR PDGFRB HGF KDR
